Paper: PMC8942854
Gene lists read by software from the paper's tables and supplementary files (Rummagene). Names were converted to human gene symbols, whatever the organism studied; row order is not kept.

Column: 41586_2022_4499_MOESM3_ESM.xlsx-Supplementary_Table_1-Unnamed_1
Caption: events induced by IFNγ compared with the control (Extended Data Fig. 2a, Supplementary Table **1**)  Supplementary Tables 1–12
Genes (33): HNRNPA1, LMNA, CRY1, RPL13, RPS6, YBX1, PNN, SACS, HSPD1, DDX56, TNIK, LGALS1, C2CD2L, RPL7A, PPIA, FOXM1, EVA1A, UBTF, PGAM1, VIM, KIF16B, RPS19, CBX3, CCNT1, GK, TANGO2, AHSA1, SYNE2, HLA-B, LARGE1, P3H3, ARFGAP1, RPS18

Column: 41586_2022_4499_MOESM3_ESM.xlsx-Supplementary_Table_2-Unnamed_1
Caption: events induced by IFNγ compared with the control (Extended Data Fig. 2a, Supplementary Table **1**)  Supplementary Tables 1–12
Genes (60): LMNA, TPI1, CEP164, TANGO2, FOXM1, ACTN4, HNRNPA1, MYH15, MEGF8, ALDH1A3, CCT2, ENO1, ATPAF1, MCM3AP, LDHB, TUBB, PSAT1, SRP9, EDEM2, HSP90AB1, RPS19, EFTUD2, SPTBN1, ANXA1, COX6B1, DCP2, VIM, WNK2, NCOR2, HNRNPL, APOC3, ARMCX4, HMCN1, DPYSL4, YLPM1, PPIA, HSPA5, TSN, GK, RPS6, GAPDH, RPL7A, PHGDH, HSPD1, CRY1, FTO, DIABLO, PRKAA1, WDR25, EVA1A, EDF1, PRKAR1A, MYH14, TXNRD1, LGALS1, NELFA, RPL19, RPL4, AARS2, NUP188
